Paper: PMC10768004
Gene lists read by software from the paper's tables and supplementary files (Rummagene). Names were converted to human gene symbols, whatever the organism studied; row order is not kept.

Column: Table_3.xlsx-Sheet1-Mammalian_gene_symbol
Caption: genes that had mammalian orthologs involved in the function of megakaryocytes and platelets ( **Supplementary Table 3**)  List of the mammalian coagulation-associated genes possessing constitutively expressed orthologs in Z. indianus blood cells. The corresponding D. melanogaster and D. ananassae orthologs are also shown  Click here for additional data file
Genes (143): ABCC4 ACACA ACTB ACTN1 ACTR2 AKR1B1 AKT3 ANGPTL2 AQP4 ARF6 ARID4A AURKA BAP1 BIRC5 BMPR2 CALR CANT1 CBL CCND2 CCNE1 CDA CDK1 CDK13 CHD7 CNOT4 CORO1C CREBBP CSK DGKI DGKQ DPP4 DUSP10 E2F3 EFL1 FAXDC2 FEN1 FIBP FUNDC2 GABPA GNA13 GNAQ GPX4 GSS H4C14 HDAC2 HES1 HINT1 HMGB1 HSD17B12 HSP90B1 IDH1 IMPDH1 ITPA LIMK1 LRP6 MAPK1 MASTL METAP1 MFSD11 MINK1 MKNK1 MTOR MYH10 MYL12B NF1 NFE2 NOTCH1 NPC1 NT5E NUDC ORAI1 PAK2 PBX1 PDE11A PDE4D PDIA3 PDIA6 PDPK1 PGM3 PHB1 PIK3C3 PITHD1 PKM PLD1 PLK1 POLA1 POR PPAT PPIB PPIF PPM1D PPP3CA PPP3R1 PRDX2 PRDX3 PRKCA PRKCE PRMT1 PSMB1 PSMB2 PSMB5 PSMD1 PSMD2 PTEN PTPN1 PTPN9 RAC1 RAP1B RAP1GAP RCOR1 RHOA RNMT RNPS1 ROCK2 RPS14 RPS19 RPS6 RPS6KA1 RPTOR RRM2 RUNX1 SENP1 SF3B1 SLC2A1 SRC SRSF2 STK3 STXBP1 STXBP5 TAFAZZIN TBP TEC TLN1 TSPAN33 TXNDC5 U2AF1 UBA5 UBASH3B VAMP7 VCL VPS33A WDR1 XPR1
